Paper: PMC6818181
Gene lists read by software from the paper's tables and supplementary files (Rummagene). Names were converted to human gene symbols, whatever the organism studied; row order is not kept.

Column: mmc12.docx-0-Gene_symbol
Caption: Supplementary Table S9
Genes (28): CCND1, CCNE2, POLA1, PGK1, POLD3, CCNE1, CDC45, POLG2, CDK2, CDK2AP1, CCNB2, POLE4, CDC6, POLE2, CCNA2, PKM, CCNB3, CDK1, CDC20, CDC7, CDK4, CDC23, SLC16A1, CDC25A, LDHA, CDK20, CDC25C, CCNB1
